Source: Rummagene, which extracts columns of genes from supplementary tables. Genes are given as human symbols even where the study used another organism, and not in the table's order.

Genes (199): ADAM15 ADAMTSL4 ADAR ANP32E ANXA9 APH1A AQP10 ARNT ASH1L ATP8B2 BNIPL BOLA1 C1orf54 C1orf56 C2CD4D CA14 CDC42SE1 CELF3 CERS2 CFAP141 CGN CHRNB2 CHTOP CIART CKS1B CLK2 CRCT1 CREB3L4 CRNN CRTC2 CTSK CTSS DCST1 DCST2 DENND4B DPM3 ECM1 EFNA1 EFNA3 EFNA4 ENSA ENTREP3 FCGR1A FDPS FLAD1 FLG FLG2 GABPB2 GATAD2B GBA1 GOLPH3L H2AC18 H2AC20 H2AC21 H2BC18 H2BC21 H3C13 H3C15 H4C14 HAX1 HCN3 HORMAD1 HRNR IL6R ILF2 INTS3 IVL JTB KCNN3 KPLCE KPRP KRTCAP2 LCE1A LCE1B LCE1C LCE1D LCE1E LCE1F LCE2A LCE2B LCE2C LCE2D LCE3A LCE3B LCE3C LCE3D LCE3E LCE4A LCE5A LCE6A LELP1 LENEP LINGO4 LTAP1 LYSMD1 MCL1 MINDY1 MLLT11 MRPL9 MRPS21 MSTO1 MTMR11 MTX1 MUC1 NBPF14 NBPF9 NPR1 NUDT4B NUP210L OAZ3 OTUD7B PBXIP1 PDE4DIP PGLYRP3 PGLYRP4 PI4KB PIP5K1A PKLR PLEKHO1 PMVK POGZ POU5F1B PPIAL4C PPIAL4G PRPF3 PRR9 PRUNE1 PSMB4 PSMD4 PYGO2 RAB13 RFX5 RIIAD1 RORC RPRD2 RPS27 RPTN RUSC1 S100A1 S100A10 S100A11 S100A12 S100A13 S100A14 S100A16 S100A2 S100A3 S100A4 S100A5 S100A6 S100A7 S100A7A S100A8 S100A9 SCAMP3 SCNM1 SELENBP1 SEMA6C SETDB1 SF3B4 SHC1 SHE SLC27A3 SLC39A1 SLC50A1 SMCP SNAPIN SNX27 SPRR1A SPRR1B SPRR2A SPRR2B SPRR2D SPRR2E SPRR2F SPRR2G SPRR3 SPRR4 SV2A TARS2 TCHH TCHHL1 TDRD10 TDRKH THBS3 THEM4 THEM5 TIPE2 TMOD4 TNFAIP8L2-SCNM1 TPM3 TRIM46 TUFT1 UBAP2L UBE2Q1 VPS45 VPS72 ZBTB7B ZNF687
Column: mmc6.xlsx-PDX_GISTIC2_non-invasive_amp-1q21_3
Caption: PTK6 and NSD3 as concordant hits. See also Figure S4 and Tables S4 and **S5**  Table S5. Raw data of differently expressed genes, GSEA analyses and DIDS scores, related to Figure 4

Genes (18): CASC3 CSF3 ERBB2 GRB7 GSDMA GSDMB IKZF3 LRRC3C MED24 MIEN1 MSL1 NR1D1 ORMDL3 PGAP3 PNMT PSMD3 THRA ZPBP2
Column: mmc6.xlsx-PDX_GISTIC2_non-invasive_amp-17q21_1
Caption: PTK6 and NSD3 as concordant hits. See also Figure S4 and Tables S4 and **S5**  Table S5. Raw data of differently expressed genes, GSEA analyses and DIDS scores, related to Figure 4

Genes (6): ARL17A ARL17B KANSL1 LRRC37A LRRC37A2 NSF
Column: mmc6.xlsx-PDX_GISTIC2_non-invasive_amp-17q21_31
Caption: PTK6 and NSD3 as concordant hits. See also Figure S4 and Tables S4 and **S5**  Table S5. Raw data of differently expressed genes, GSEA analyses and DIDS scores, related to Figure 4

Genes (363): ABCB10 ACBD3 ACTA1 ACTN2 ADIPOR1 ADORA1 ADSS2 AGT AHCTF1 AIDA AKT3 ANGEL2 ARF1 ARID4B ARL8A ARV1 ASCL5 ATF3 ATP2B4 AVPR1B B3GALNT2 BATF3 BECN2 BLACAT1 BPNT1 BROX BTG2 C1orf115 C1orf116 C1orf198 C1orf35 C1orf74 C4BPA C4BPB CACNA1S CAMK1G CAMSAP2 CAPN2 CAPN8 CAPN9 CATSPERE CCDC185 CCSAP CD34 CD46 CD55 CDC42BPA CDK18 CENPF CEP170 CHI3L1 CHIT1 CHML CHRM3 CNIH3 CNIH4 CNST CNTN2 COA6 COG2 COQ8A COX20 CR1 CR1L CR2 CSRP1 CTSE CYB5R1 DDX59 DEGS1 DESI2 DISC1 DISP1 DNAH14 DRC8 DSTYK DTL DUSP10 DYRK3 EDARADD EGLN1 EIF2D ELF3 ELK4 ENAH EPHX1 EPRS1 ERO1B ESRRG ETNK2 EXO1 EXOC8 FAM177B FAM89A FBXO28 FCAMR FCMR FH FLVCR1 FMN2 FMOD FSAF1 G0S2 GALNT2 GARIN4 GCSAML GGPS1 GJC2 GNG4 GNPAT GOLT1A GPATCH2 GPR137B GPR25 GPR37L1 GREM2 GUK1 H2AC25 H2BC26 H3-3A H3-4 HEATR1 HHAT HHIPL2 HLX HNRNPU HSD11B1 IARS2 IBA57 IGFN1 IKBKE IL10 IL19 IL20 IL24 INAVA INTS7 IPO9 IRF2BP2 IRF6 ITPKB JMJD4 KCNH1 KCNK1 KCNK2 KCTD3 KDM5B KIF14 KIF21B KIF26B KISS1 KLHDC8A KLHL12 KMO LAD1 LAMB3 LAX1 LBR LEFTY1 LEFTY2 LEMD1 LGALS8 LGR6 LIN9 LMOD1 LPGAT1 LRRN2 LYPD8 LYPLAL1 LYST MAP10 MAP1LC3C MAP3K21 MAPKAPK2 MARK1 MDM4 MIA3 MIXL1 MRPL55 MT1HL1 MTR MYBPH MYOG NAV1 NEK2 NENF NFASC NID1 NLRP3 NR5A2 NSL1 NTPCR NUAK2 NUCKS1 NUP133 NVL OBSCN OPN3 OPTC OR11L1 OR13G1 OR14A16 OR14C36 OR14I1 OR1C1 OR2AK2 OR2B11 OR2C3 OR2G2 OR2G3 OR2G6 OR2L13 OR2L2 OR2L3 OR2L5 OR2L8 OR2M2 OR2M3 OR2M4 OR2M5 OR2M7 OR2T1 OR2T10 OR2T11 OR2T12 OR2T2 OR2T27 OR2T29 OR2T3 OR2T33 OR2T34 OR2T35 OR2T4 OR2T5 OR2T6 OR2T8 OR2W3 OR6F1 PACC1 PARP1 PCNX2 PFKFB2 PGBD2 PGBD5 PHLDA3 PIGR PIK3C2B PKP1 PLD5 PLEKHA6 PLXNA2 PM20D1 PPFIA4 PPP1R12B PPP1R15B PPP2R5A PRELP PROX1 PRSS38 PSEN2 PTPN14 PTPN7 PTPRC PYCR2 RAB29 RAB3GAP2 RAB4A RAB7B RABIF RASSF5 RBBP5 RBM34 RCOR3 RD3 REN RGS7 RHEX RHOU RNF187 RNPEP RPS6KC1 RRP15 RUMY1 RYR2 SCCPDH SDCCAG8 SDE2 SERTAD4 SH3BP5L SHISA4 SIPA1L2 SLC26A9 SLC30A1 SLC30A10 SLC35F3 SLC41A1 SLC45A3 SLC60A1 SMYD2 SMYD3 SNAP47 SNRPE SOX13 SPATA17 SPATA45 SPMIP3 SPRTN SRGAP2 SRP9 STUM SUSD4 SYT14 SYT2 TAF1A TAF5L TARBP1 TATDN3 TBCE TFB2M TGFB2 TIMM17A TLR5 TMCC2 TMEM183A TMEM63A TMEM81 TMEM9 TNNI1 TNNT2 TOMM20 TP53BP2 TRAF3IP3 TRAF5 TRIM11 TRIM17 TRIM58 TRIM67 TSNAX TTC13 UBE2T URB2 USH2A UTP25 VASH2 VN1R5 WDR26 WDR64 WNT3A WNT9A YOD1 ZBED6 ZBTB18 ZC3H11A ZNF124 ZNF281 ZNF496 ZNF669 ZNF670 ZNF672 ZNF678 ZNF692 ZNF695 ZP4
Column: mmc6.xlsx-PDX_GISTIC2_non-invasive_amp-1q42_12
Caption: PTK6 and NSD3 as concordant hits. See also Figure S4 and Tables S4 and **S5**  Table S5. Raw data of differently expressed genes, GSEA analyses and DIDS scores, related to Figure 4

Genes (675): A3GALT2 AADACL3 AADACL4 ACAP3 ACOT7 ACTL8 ACTRT2 ADGRB2 ADPRS AGBL4 AGMAT AGO1 AGO3 AGO4 AGRN AGTRAP AHDC1 AIRIM AJAP1 AK2 AKIRIN1 AKR1A1 AKR7A2 AKR7A3 AKR7L ALDH4A1 ALPL ANGPTL7 ANKRD65 ARHGEF10L ARHGEF16 ARHGEF19 ARID1A ARMH1 ARTN ASAP3 ATAD3A ATAD3B ATAD3C ATP13A2 ATP5IF1 ATP6V0B ATPAF1 AUNIP AURKAIP1 AZIN2 B3GALT6 B4GALT2 BEND5 BEST4 BMP8A BMP8B BSDC1 BTBD19 BTF3L4 C1QA C1QB C1QC C1QTNF12 C1orf122 C1orf159 C1orf167 C1orf174 C1orf185 C1orf210 C1orf216 C1orf50 C1orf94 CA6 CALML6 CAMK2N1 CAMTA1 CAP1 CAPZB CASP9 CASZ1 CATSPER4 CC2D1B CCDC163 CCDC17 CCDC24 CCDC27 CCDC28B CCDC30 CCNL2 CD164L2 CD52 CDA CDC20 CDC42 CDCA8 CDK11A CDK11B CDKN2C CELA2A CELA2B CELA3A CELA3B CENPS CENPS-CORT CEP104 CEP85 CFAP107 CFAP144 CFAP57 CFAP74 CHD5 CIROZ CITED4 CLCN6 CLCNKA CLCNKB CLDN19 CLIC4 CLSPN CLSTN1 CMPK1 CNKSR1 CNR2 COA7 COL16A1 COL8A2 COL9A2 CORT CPLANE2 CPTP CROCC CRYBG2 CSF3R CSMD2 CTNNBIP1 CTPS1 CTRC CYP4A11 CYP4A22 CYP4B1 CYP4X1 CYP4Z1 DCDC2B DDI2 DDOST DFFA DFFB DHDDS DHRS3 DISP3 DLGAP3 DMAP1 DMBX1 DMRTA2 DNAJC11 DNAJC16 DNAJC8 DNALI1 DPH2 DRAXIN DVL1 DYNLT4 E2F2 EBNA1BP2 ECE1 ECHDC2 EDN2 EFCAB14 EFHD2 EIF2B3 EIF3I EIF4G3 ELAVL4 ELOA ELOVL1 EMC1 ENO1 EPB41 EPHA10 EPHA2 EPHA8 EPHB2 EPS15 ERI3 ERMAP ERRFI1 ESPN EVA1B EXO5 EXOSC10 EXTL1 EYA3 FAAH FAAP20 FABP3 FAF1 FAM110D FAM131C FAM167B FAM229A FAM43B FAM76A FBLIM1 FBXO2 FBXO42 FBXO44 FBXO6 FCN3 FGR FHAD1 FHL3 FNDC10 FNDC5 FOXD2 FOXE3 FOXJ3 FOXO6 FUCA1 GABRD GALE GJA4 GJA9 GJB3 GJB4 GJB5 GMEB1 GNB1 GNL2 GPATCH3 GPBP1L1 GPN2 GPR153 GPR157 GPR3 GPX7 GRHL3 GRIK3 GUCA2A GUCA2B H6PD HCRTR1 HDAC1 HECTD3 HES2 HES3 HES4 HES5 HEYL HIVEP3 HMGB4 HMGCL HMGN2 HNRNPCL1 HNRNPCL2 HNRNPCL3 HNRNPCL4 HNRNPR HP1BP3 HPCA HPCAL4 HPDL HSPB7 HSPG2 HTR1D HTR6 HYI ICMT ID3 IFFO2 IFI6 IFNLR1 IGSF21 IL22RA1 INPP5B INTS11 IPO13 IQCC ISG15 KAZN KCNAB2 KCNQ4 KDF1 KDM1A KDM4A KHDRBS1 KIAA0319L KIAA2013 KIF17 KIF1B KIF2C KLF17 KLHDC7A KLHL17 KLHL21 KLHL27 KNCN KPNA6 KTI12 LACTBL1 LAPTM5 LCK LDLRAD2 LDLRAP1 LIN28A LRRC38 LRRC41 LRRC47 LSM10 LURAP1 LUZP1 LYPLA2 LZIC MACF1 MACO1 MAD2L2 MAN1C1 MANEAL MAP3K6 MAP7D1 MARCKSL1 MASP2 MAST2 MATN1 MEAF6 MECR MED18 MED8 MEGF6 MFAP2 MFN2 MFSD2A MIB2 MICOS10 MICOS10-NBL1 MIIP MKNK1 MMACHC MMEL1 MMP23B MNMIP1 MOB3C MORN1 MPL MRPL20 MRPS15 MRTO4 MTF1 MTFR1L MTHFR MTOR MUL1 MUTYH MXRA8 MYCBP MYCL MYOM3 NADK NASP NBL1 NBPF1 NBPF3 NCDN NCMAP NDUFS5 NECAP2 NFYC NHSL3 NIPAL3 NKAIN1 NMNAT1 NOC2L NOL9 NPHP4 NPPA NPPB NR0B2 NRDC NSUN4 NT5C1A NUDC OPRD1 OR4F16 OR4F29 OR4F5 ORC1 OSBPL9 OSCP1 OTUD3 OXCT2 P3H1 PABPC4 PADI1 PADI2 PADI3 PADI4 PADI6 PAFAH2 PANK4 PAQR7 PARK7 PAX7 PDIK1L PDPN PDZK1IP1 PEF1 PER3 PERM1 PEX10 PEX14 PGD PHACTR4 PHC2 PHF13 PIGV PIK3CD PIK3R3 PINK1 PITHD1 PLA2G2A PLA2G2C PLA2G2D PLA2G2E PLA2G2F PLA2G5 PLCH2 PLEKHG5 PLEKHM2 PLEKHN1 PLK3 PLOD1 PNRC2 POMGNT1 POU3F1 PPCS PPIE PPIH PPP1R8 PPT1 PRAMEF1 PRAMEF10 PRAMEF11 PRAMEF12 PRAMEF13 PRAMEF14 PRAMEF15 PRAMEF17 PRAMEF18 PRAMEF19 PRAMEF2 PRAMEF20 PRAMEF22 PRAMEF25 PRAMEF26 PRAMEF27 PRAMEF33 PRAMEF4 PRAMEF5 PRAMEF6 PRAMEF7 PRAMEF8 PRDM16 PRDM2 PRDX1 PRKCZ PRPF38A PRXL2B PSMB2 PTAFR PTCH2 PTP4A2 PTPRF PTPRU PUM1 PUSL1 RAB3B RAB42 RAD54L RAP1GAP RBBP4 RBP7 RCAN3 RCC1 RCC2 RER1 RERE RHBDL2 RHCE RHD RIMKLA RIMS3 RLF RNF11 RNF186 RNF19B RNF207 RNF220 RNF223 RPA2 RPL11 RPL22 RPS6KA1 RPS8 RRAGC RSPO1 RSRP1 RUNX3 S100PBP SAMD11 SCMH1 SCNN1D SCP2 SDC3 SDF4 SDHB SELENON SERINC2 SESN2 SF3A3 SFN SFPQ SH2D5 SH3BGRL3 SHISAL2A SKI SLC25A33 SLC25A34 SLC2A1 SLC2A5 SLC2A7 SLC30A2 SLC35E2B SLC45A1 SLC5A9 SLC66A1 SLC6A9 SLC9A1 SLFNL1 SMAP2 SMIM1 SMIM12 SMPDL3B SNIP1 SNRNP40 SPATA21 SPATA6 SPEN SPOCD1 SPSB1 SRARP SRM SRRM1 SRSF10 SRSF4 SSU72 ST3GAL3 STIL STK40 STMN1 STPG1 STX12 SVBP SYF2 SYNC SYTL1 SZRD1 SZT2 TAF12 TAL1 TARDBP TAS1R1 TAS1R2 TAS1R3 TCEA3 TEKT2 TENT5B TESK2 TEX38 TEX46 TFAP2E THAP3 THEMIS2 THRAP3 TIE1 TINAGL1 TMCO2 TMCO4 TMEM125 TMEM200B TMEM201 TMEM222 TMEM234 TMEM240 TMEM278 TMEM35B TMEM39B TMEM50A TMEM51 TMEM52 TMEM53 TMEM54 TMEM69 TMEM82 TNFRSF14 TNFRSF18 TNFRSF1B TNFRSF25 TNFRSF4 TNFRSF8 TNFRSF9 TOE1 TP73 TPRG1L TRABD2B TRAPPC3 TRIM62 TRIM63 TRIT1 TRNAU1AP TRNP1 TSLIG1 TSPAN1 TSSK3 TTC34 TTC39A TTLL10 TUT4 TXLNA TXNDC12 UBE2J2 UBE4B UBIAD1 UBR4 UBXN10 UBXN11 UQCRH UQCRHL UROD USP48 UTP11 UTS2 VAMP3 VPS13D VWA1 VWA5B1 WASF2 WDTC1 WNT4 WRAP73 XKR8 YARS1 YBX1 YRDC YTHDF2 ZBTB17 ZBTB40 ZBTB48 ZBTB8A ZBTB8B ZC3H12A ZCCHC17 ZDHHC18 ZFP69 ZFP69B ZFYVE9 ZMPSTE24 ZMYM1 ZMYM4 ZMYM6 ZMYND12 ZNF362 ZNF436 ZNF593 ZNF683 ZNF684 ZNF691 ZSCAN20 ZSWIM5 ZYG11A ZYG11B
Column: mmc6.xlsx-PDX_GISTIC2_non-invasive_amp-1p34_3
Caption: PTK6 and NSD3 as concordant hits. See also Figure S4 and Tables S4 and **S5**  Table S5. Raw data of differently expressed genes, GSEA analyses and DIDS scores, related to Figure 4

Genes (15): ACLY CNP DNAJC7 EIF1 FKBP10 GAST HAP1 JUP KLHL10 KLHL11 KRT16 KRT17 NT5C3B ODAD4 P3H4
Column: mmc6.xlsx-PDX_GISTIC2_non-invasive_amp-17q21_2
Caption: PTK6 and NSD3 as concordant hits. See also Figure S4 and Tables S4 and **S5**  Table S5. Raw data of differently expressed genes, GSEA analyses and DIDS scores, related to Figure 4

Genes (50): KRT10 KRT12 KRT20 KRT222 KRT23 KRT24 KRT25 KRT26 KRT27 KRT28 KRT31 KRT33A KRT33B KRT34 KRT39 KRT40 KRTAP1-1 KRTAP1-3 KRTAP1-4 KRTAP1-5 KRTAP16-1 KRTAP17-1 KRTAP2-1 KRTAP2-2 KRTAP2-3 KRTAP2-4 KRTAP29-1 KRTAP3-1 KRTAP3-2 KRTAP3-3 KRTAP4-1 KRTAP4-11 KRTAP4-12 KRTAP4-2 KRTAP4-3 KRTAP4-4 KRTAP4-5 KRTAP4-6 KRTAP4-7 KRTAP4-8 KRTAP4-9 KRTAP9-1 KRTAP9-2 KRTAP9-3 KRTAP9-4 KRTAP9-6 KRTAP9-7 KRTAP9-8 KRTAP9-9 SMARCE1
Column: mmc6.xlsx-PDX_GISTIC2_non-invasive_amp-17q21_2_1
Caption: PTK6 and NSD3 as concordant hits. See also Figure S4 and Tables S4 and **S5**  Table S5. Raw data of differently expressed genes, GSEA analyses and DIDS scores, related to Figure 4

Genes (9): ERBB2 GRB7 IKZF3 MIEN1 PGAP3 PNMT PPP1R1B STARD3 TCAP
Column: mmc6.xlsx-PDX_GISTIC2_invasive_amp-17q12; mmc6.xlsx-Patient_GISTIC2_invasive_amp-17q12
Caption: PTK6 and NSD3 as concordant hits. See also Figure S4 and Tables S4 and **S5**  Table S5. Raw data of differently expressed genes, GSEA analyses and DIDS scores, related to Figure 4

Genes (5): ACSF2 EME1 LRRC59 MRPL27 XYLT2
Column: mmc6.xlsx-PDX_GISTIC2_invasive_amp-17q21_33; mmc6.xlsx-Patient_GISTIC2_invasive_amp-17q21_33
Caption: PTK6 and NSD3 as concordant hits. See also Figure S4 and Tables S4 and **S5**  Table S5. Raw data of differently expressed genes, GSEA analyses and DIDS scores, related to Figure 4

Genes (32): ANKRD60 APCDD1L ATP5F1E AURKA BMP7 CASS4 CBLN4 CIMIP1 CSTF1 CTCFL CTSZ FAM209A FAM209B GCNT7 GNAS MC3R MIMS2 NELFCD NPEPL1 PCK1 PMEPA1 PRELID3B RAB22A RAE1 RBM38 RTF2 SPO11 STX16 TFAP2C TUBB1 VAPB ZBP1
Column: mmc6.xlsx-PDX_GISTIC2_invasive_amp-20q13_31
Caption: PTK6 and NSD3 as concordant hits. See also Figure S4 and Tables S4 and **S5**  Table S5. Raw data of differently expressed genes, GSEA analyses and DIDS scores, related to Figure 4

Genes (9): ASH2L BAG4 DDHD2 FGFR1 LETM2 LSM1 NSD3 PLPP5 STAR
Column: mmc6.xlsx-PDX_GISTIC2_invasive_amp-8p11_23; mmc6.xlsx-Patient_GISTIC2_non-inv_amp-8p11_23
Caption: PTK6 and NSD3 as concordant hits. See also Figure S4 and Tables S4 and **S5**  Table S5. Raw data of differently expressed genes, GSEA analyses and DIDS scores, related to Figure 4

Genes (13): ATF6 CFAP126 DUSP12 FCGR2A FCGR2B FCGR2C FCGR3A FCGR3B FCRLA FCRLB HSPA6 OLFML2B SDHC
Column: mmc6.xlsx-PDX_GISTIC2_invasive_amp-1q23_3
Caption: PTK6 and NSD3 as concordant hits. See also Figure S4 and Tables S4 and **S5**  Table S5. Raw data of differently expressed genes, GSEA analyses and DIDS scores, related to Figure 4

Genes (15): ADAM15 CKS1B DCST1 DCST2 DPM3 EFNA1 EFNA3 EFNA4 FLAD1 KRTCAP2 LENEP SHC1 SLC50A1 TRIM46 ZBTB7B
Column: mmc6.xlsx-PDX_GISTIC2_invasive_amp-1q21_3
Caption: PTK6 and NSD3 as concordant hits. See also Figure S4 and Tables S4 and **S5**  Table S5. Raw data of differently expressed genes, GSEA analyses and DIDS scores, related to Figure 4

Genes (10): CASKIN2 GGA3 GRB2 LLGL2 MIF4GD MRPS7 NUP85 SLC25A19 TMEM94 TSEN54
Column: mmc6.xlsx-PDX_GISTIC2_invasive_amp-17q25_1
Caption: PTK6 and NSD3 as concordant hits. See also Figure S4 and Tables S4 and **S5**  Table S5. Raw data of differently expressed genes, GSEA analyses and DIDS scores, related to Figure 4

Genes (5): DDX52 DUSP14 HNF1B SYNRG TADA2A
Column: mmc6.xlsx-PDX_GISTIC2_invasive_amp-17q12_3
Caption: PTK6 and NSD3 as concordant hits. See also Figure S4 and Tables S4 and **S5**  Table S5. Raw data of differently expressed genes, GSEA analyses and DIDS scores, related to Figure 4

Genes (18): DBN1 DDX41 DOK3 F12 FGFR4 GRK6 LMAN2 MXD3 NSD1 PDLIM7 PFN3 PRELID1 PRR7 RAB24 RGS14 SLC34A1 UIMC1 ZNF346
Column: mmc6.xlsx-PDX_GISTIC2_invasive_amp-5q35_3
Caption: PTK6 and NSD3 as concordant hits. See also Figure S4 and Tables S4 and **S5**  Table S5. Raw data of differently expressed genes, GSEA analyses and DIDS scores, related to Figure 4

Genes (15): ADAMTS3 AFP ALB ANKRD17 COX18 DCK ENAM GC GRSF1 JCHAIN MOB1B NPFFR2 RUFY3 SLC4A4 UTP3
Column: mmc6.xlsx-PDX_GISTIC2_invasive_amp-4q13_3
Caption: PTK6 and NSD3 as concordant hits. See also Figure S4 and Tables S4 and **S5**  Table S5. Raw data of differently expressed genes, GSEA analyses and DIDS scores, related to Figure 4

Genes (6): FABP5 MRPS28 PAG1 TPD52 ZBTB10 ZNF704
Column: mmc6.xlsx-PDX_GISTIC2_invasive_amp-8q21_13
Caption: PTK6 and NSD3 as concordant hits. See also Figure S4 and Tables S4 and **S5**  Table S5. Raw data of differently expressed genes, GSEA analyses and DIDS scores, related to Figure 4

Genes (234): ABCB10 ACBD3 ACTA1 ADIPOR1 ADORA1 AIDA ANGEL2 ARF1 ARL8A ASCL5 ATF3 ATP2B4 AVPR1B BATF3 BLACAT1 BPNT1 BROX BTG2 C1orf115 C1orf116 C1orf35 C1orf74 C4BPA C4BPB CACNA1S CAMK1G CAMSAP2 CAPN2 CAPN8 CCDC185 CCSAP CD34 CD46 CD55 CDC42BPA CDK18 CENPF CHI3L1 CHIT1 CNIH3 CNIH4 CNTN2 COQ8A CR1 CR1L CR2 CSRP1 CTSE CYB5R1 DDX59 DEGS1 DISP1 DNAH14 DSTYK DTL DUSP10 DYRK3 EIF2D ELF3 ELK4 ENAH EPHX1 EPRS1 ESRRG ETNK2 FAM177B FBXO28 FCAMR FCMR FLVCR1 FMOD G0S2 GALNT2 GARIN4 GJC2 GOLT1A GPATCH2 GPR25 GPR37L1 GUK1 H2AC25 H2BC26 H3-3A H3-4 HHAT HHIPL2 HLX HSD11B1 IARS2 IBA57 IGFN1 IKBKE IL10 IL19 IL20 IL24 INAVA INTS7 IPO9 IRF6 ITPKB JMJD4 KCNH1 KCNK2 KCTD3 KDM5B KIF14 KIF21B KISS1 KLHDC8A KLHL12 LAD1 LAMB3 LAX1 LBR LEFTY1 LEFTY2 LEMD1 LGR6 LIN9 LMOD1 LPGAT1 LRRN2 LYPLAL1 MAPKAPK2 MARK1 MDM4 MIA3 MIXL1 MRPL55 MYBPH MYOG NAV1 NEK2 NENF NFASC NR5A2 NSL1 NUAK2 NUCKS1 NUP133 NVL OBSCN OPTC PACC1 PARP1 PFKFB2 PHLDA3 PIGR PIK3C2B PKP1 PLEKHA6 PLXNA2 PM20D1 PPFIA4 PPP1R12B PPP1R15B PPP2R5A PRELP PROX1 PRSS38 PSEN2 PTPN14 PTPN7 PYCR2 RAB29 RAB3GAP2 RAB4A RAB7B RABIF RASSF5 RBBP5 RCOR3 RD3 REN RHEX RHOU RNF187 RNPEP RPS6KC1 RRP15 RUMY1 SDE2 SERTAD4 SHISA4 SLC26A9 SLC30A1 SLC30A10 SLC41A1 SLC45A3 SLC60A1 SMYD2 SNAP47 SNRPE SOX13 SPATA17 SPATA45 SRGAP2 SRP9 STUM SUSD4 SYT14 SYT2 TAF1A TAF5L TATDN3 TGFB2 TIMM17A TLR5 TMCC2 TMEM183A TMEM63A TMEM81 TMEM9 TNNI1 TNNT2 TP53BP2 TRAF3IP3 TRAF5 TRIM11 TRIM17 UBE2T URB2 USH2A UTP25 VASH2 WDR26 WNT3A WNT9A YOD1 ZBED6 ZC3H11A ZNF281 ZNF678
Column: mmc6.xlsx-PDX_GISTIC2_invasive_amp-1q42_13
Caption: PTK6 and NSD3 as concordant hits. See also Figure S4 and Tables S4 and **S5**  Table S5. Raw data of differently expressed genes, GSEA analyses and DIDS scores, related to Figure 4

Genes (189): ADAM28 ADAM7 ADAMDEC1 ADRA1A AGPAT5 ANGPT2 ARHGEF10 ASAH1 ATP6V1B2 BIN3 BLK BMP1 BNIP3L C8orf48 C8orf58 C8orf74 CCAR2 CCDC25 CDCA2 CHMP7 CHRNA2 CLDN23 CLN8 CLU CNOT7 CSGALNACT1 CSMD1 CTSB DCTN6 DEFA1 DEFA1B DEFA3 DEFA4 DEFA5 DEFA6 DEFB1 DEFB103A DEFB104A DEFB105A DEFB106A DEFB107A DEFB109B DEFB130A DEFB134 DEFB135 DEFB136 DEFB4A DEFB4B DLC1 DLGAP2 DMTN DOCK5 DOK2 DPYSL2 DUSP4 EBF2 EGR3 ELP3 ENTPD4 EPHX2 ERI1 ERICH1 ESCO2 EXTL3 FAM167A FAM86B1 FAM86B2 FAM90A10 FAM90A7 FBXO16 FBXO25 FDFT1 FGF17 FGF20 FGL1 FHIP2B FZD3 GATA4 GFRA2 GNRH1 GSR GTF2E2 HMBOX1 HR INTS10 INTS9 KBTBD11 KCTD9 KIF13B LEPROTL1 LGI3 LONRF1 LOXL2 LPL LZTS1 MBOAT4 MCPH1 MFHAS1 MICU3 MSR1 MSRA MTMR7 MTMR9 MTUS1 MYOM2 NAT1 NAT2 NEFL NEFM NEIL2 NKX2-6 NKX3-1 NPM2 NUDT18 NUGGC OR4F21 PBK PCM1 PDGFRL PDLIM2 PEBP4 PHYHIP PINX1 PIWIL2 PNMA2 PNOC POLR3D PPP1R3B PPP2CB PPP2R2A PPP3CC PRAG1 PRR23D1 PRR23D2 PRSS55 PSD3 PTK2B PURG R3HCC1 RBPMS REEP4 RHOBTB2 RP1L1 SARAF SCARA3 SCARA5 SFTPC SGCZ SH2D4A SLC18A1 SLC25A37 SLC35G5 SLC39A14 SLC7A2 SMIM18 SORBS3 SOX7 SPAG11A SPAG11B STC1 STMN4 TDRP TEX15 TNFRSF10A TNFRSF10B TNFRSF10C TNFRSF10D TNKS TRIM35 TRMT9B TUSC3 UBXN8 USP17L1 USP17L2 USP17L3 USP17L4 USP17L7 USP17L8 VPS37A WRN XKR5 XKR6 XPO7 ZDHHC2 ZNF395 ZNF596 ZNF705B ZNF705D ZNF705G
Column: mmc6.xlsx-PDX_GISTIC2_invasive_del-8p21_3; mmc6.xlsx-Patient_GISTIC2_invasive_del-8p22
Caption: PTK6 and NSD3 as concordant hits. See also Figure S4 and Tables S4 and **S5**  Table S5. Raw data of differently expressed genes, GSEA analyses and DIDS scores, related to Figure 4

Genes (229): ABCG4 ACAD8 ACAT1 ACRV1 ADAMTS15 ADAMTS8 ALG9 ANKK1 APLP2 APOA1 APOA4 APOA5 APOC3 ARCN1 ARHGAP20 ARHGAP32 ARHGEF12 ATM ATP5MG B3GAT1 BACE1 BARX2 BCL9L BCO2 BLID BSX BTG4 BUD13 C11orf52 C11orf65 C11orf71 C11orf87 C1QTNF5 C2CD2L CADM1 CBL CCDC15 CD3D CD3E CD3G CDON CENATAC CEP164 CFAP68 CHEK1 CLDN25 CLMP CRTAM CRYAB CXCR5 DCPS DDX10 DDX25 DDX6 DIXDC1 DLAT DPAGT1 DRC12 DRD2 DSCAML1 EI24 ESAM ETS1 EXPH5 FDX1 FDXACB1 FEZ1 FLI1 FOXR1 FOXRED1 FXYD2 FXYD6 FXYD6-FXYD2 FYRD1 GLB1L2 GLB1L3 GRAMD1B GRIK4 H2AX HEPACAM HEPN1 HINFP HMBS HOATZ HSPA8 HSPB2 HTR3A HTR3B HYLS1 HYOU1 IFT46 IGSF9B IL10RA IL18 JAM3 JAML JHY KCNJ1 KCNJ5 KIRREL3 KMT2A LAYN MCAM MPZL2 MPZL3 MSANTD2 NCAM1 NCAPD3 NECTIN1 NFRKB NHERF4 NKAPD1 NLRX1 NNMT NPAT NRGN NTM NXPE1 NXPE2 NXPE4 OAF OPCML OR10G4 OR10G7 OR10G8 OR10G9 OR10S1 OR4D5 OR6M1 OR6T1 OR6X1 OR8A1 OR8B12 OR8B2 OR8B3 OR8B4 OR8B8 OR8D1 OR8D2 OR8D4 OR8G1 OR8G5 PAFAH1B2 PANX3 PATE1 PATE2 PATE3 PATE4 PCSK7 PHLDB1 PIH1D2 PKNOX2 PLET1 POGLUT3 POU2AF1 POU2AF2 POU2AF3 POU2F3 PPP2R1B PRDM10 PTS PUS3 RBM7 RDX REXO2 RNF214 RNF26 ROBO3 ROBO4 RPS25 RPUSD4 SC5D SCN2B SCN3B SCN4B SDHD SIAE SIDT2 SIK2 SIK3 SIRAL1 SLC37A2 SLC37A4 SMIM35 SNX19 SORL1 SPA17 SPATA19 SRPRA ST14 ST3GAL4 STT3A TAGLN TBCEL TECTA TEX12 THY1 THYN1 TIMM8B TIRAP TLCD5 TMEM218 TMEM225 TMEM25 TMEM45B TMPRSS13 TMPRSS4 TMPRSS5 TP53AIP1 TRAPPC4 TREH TRIM29 TTC12 TTC36 UBASH3B UBE4A UPK2 USP2 USP28 VPS11 VPS26B VSIG2 VWA5A ZBTB16 ZBTB44 ZC3H12C ZNF202 ZPR1 ZW10
Column: mmc6.xlsx-PDX_GISTIC2_invasive_del-11q25
Caption: PTK6 and NSD3 as concordant hits. See also Figure S4 and Tables S4 and **S5**  Table S5. Raw data of differently expressed genes, GSEA analyses and DIDS scores, related to Figure 4

Genes (116): AARSD1 ACBD4 ACLY ADAM11 AOC2 AOC3 ARHGAP27 ARL17A ARL4D ASB16 ATP6V0A1 ATXN7L3 BECN1 BRCA1 C1QL1 CAVIN1 CCDC200 CCDC43 CCR10 CD300LG CFAP97D1 CNP CNTD1 CNTNAP1 COA3 COASY CRHR1 DBF4B DCAKD DHX58 DHX8 DNAAF19 DNAJC7 DUSP3 EFTUD2 ETV4 EZH1 FAM171A2 FKBP10 FMNL1 FZD2 G6PC1 G6PC3 GFAP GHDC GJC1 GPATCH8 GRN HCRT HDAC5 HEXIM1 HEXIM2 HIGD1B HROB HSD17B1 HSPB9 IFI35 ITGA2B KANSL1 KAT2A KCNH4 KIF18B KLHL10 KLHL11 LINC02210-CRHR1 LSM12 MAP3K14 MAPT MEIOC MEOX1 MLX MPP2 MPP3 NAGLU NAGS NBR1 NKIRAS2 NMT1 NT5C3B ODAD4 P3H4 PLCD3 PLEKHH3 PLEKHM1 PPY PSMC3IP PSME3 PTGES3L PTGES3L-AARSD1 PYY RAB5C RAMP2 RETREG3 RND2 RPL27 RUNDC1 RUNDC3A SLC25A39 SLC4A1 SOST SPATA32 SPPL2C STAT3 STAT5A STAT5B STH TMEM101 TMEM106A TMUB2 TUBG1 TUBG2 UBTF VAT1 VPS25 WNK4 ZNF385C
Column: mmc6.xlsx-PDX_GISTIC2_invasive_del-17q21_31
Caption: PTK6 and NSD3 as concordant hits. See also Figure S4 and Tables S4 and **S5**  Table S5. Raw data of differently expressed genes, GSEA analyses and DIDS scores, related to Figure 4

Genes (5): ASIC2 CDK5R1 MYO1D SPACA3 TMEM98
Column: mmc6.xlsx-PDX_GISTIC2_invasive_del-17q11_2
Caption: PTK6 and NSD3 as concordant hits. See also Figure S4 and Tables S4 and **S5**  Table S5. Raw data of differently expressed genes, GSEA analyses and DIDS scores, related to Figure 4

Genes (21): ADRA2C BLOC1S4 CRMP1 CYTL1 EVC EVC2 JAKMIP1 LYAR MAN2B2 MRFAP1 MRFAP1L1 MSX1 NSG1 OTOP1 PPP2R2C S100P STK32B STX18 TMEM128 WFS1 ZBTB49
Column: mmc6.xlsx-PDX_GISTIC2_invasive_del-4p16_2
Caption: PTK6 and NSD3 as concordant hits. See also Figure S4 and Tables S4 and **S5**  Table S5. Raw data of differently expressed genes, GSEA analyses and DIDS scores, related to Figure 4

Genes (136): ADORA3 AHCYL1 AKNAD1 ALX3 AMIGO1 AMPD1 AMPD2 AMY1A AMY1B AMY1C AMY2A AMY2B AP4B1 ATP1A1 ATP5PB ATXN7L2 BCAS2 BCL2L15 C1orf162 CAPZA1 CASQ2 CD101 CD2 CD53 CD58 CELSR2 CEPT1 CFAP276 CHI3L2 CHIA CIMAP3 CLCC1 COL11A1 CSDE1 CSF1 CTTNBP2NL CYB561D1 DCLRE1B DDX20 DENND2C DENND2D DRAM2 EEIG2 ELAPOR1 EPS8L3 FNDC7 GDAP2 GNAI3 GNAT2 GPR61 GPSM2 GSTM1 GSTM2 GSTM3 GSTM4 GSTM5 HAO2 HENMT1 HIPK1 HMGCS2 HSD3B1 HSD3B2 IGSF3 INKA2 KCNA10 KCNA2 KCNA3 KCNC4 KCND3 LAMTOR5 LRIF1 LRIG2 MAB21L3 MAGI3 MAN1A2 MOV10 MYBPHL NBPF4 NBPF6 NGF NHLH2 NRAS NTNG1 OLFM3 OLFML3 OVGP1 PHGDH PHTF1 PPM1J PRMT6 PROK1 PRPF38B PSMA5 PSRC1 PTGFRN PTPN22 RAP1A RBM15 RHOC RNPC3 RSBN1 SIKE1 SLC16A1 SLC16A4 SLC22A15 SLC25A24 SLC6A17 SORT1 SPAG17 ST7L STRIP1 STXBP3 SYCP1 SYPL2 SYT6 TAF13 TAFA3 TBX15 TENT5C TMEM167B TMIGD3 TRIM33 TRIM45 TSHB TSPAN2 TTF2 UBL4B VANGL1 VAV3 VTCN1 WARS2 WDR3 WDR47 WDR77 WNT2B ZNF697
Column: mmc6.xlsx-PDX_GISTIC2_invasive_del-1p21_1
Caption: PTK6 and NSD3 as concordant hits. See also Figure S4 and Tables S4 and **S5**  Table S5. Raw data of differently expressed genes, GSEA analyses and DIDS scores, related to Figure 4

Genes (206): AANAT ABCA10 ABCA5 ABCA6 ABCA8 ABCA9 ACOX1 ACTG1 AFMID ALYREF ANAPC11 ARHGDIA ARL16 ARMC7 ASPSCR1 ATP5PD BAHCC1 BAIAP2 BIRC5 BTBD17 C1QTNF1 CANT1 CARD14 CASKIN2 CBX2 CBX4 CBX8 CCDC137 CCDC40 CCDC57 CD300A CD300C CD300E CD300LB CD300LD CD300LF CD7 CDC42EP4 CDK3 CDR2L CENPX CEP131 CEP295NL CHMP6 COG1 CPSF4L CSNK1D CYBC1 CYGB CYTH1 DCXR DNAH17 DNAI2 DUS1L EIF4A3 ENDOV ENGASE ENPP7 ERLN EVPL EXOC7 FAAP100 FADS6 FAM20A FASN FBF1 FDXR FN3K FN3KRP FOXJ1 FOXK2 FSCN2 GAA GALK1 GALR2 GCGR GGA3 GPR142 GPRC5C GPS1 GRB2 GRIN2C H3-3B HEXD HGS HID1 IL40 ITGB4 JMJD6 JPT1 KCNJ16 KCNJ2 KCTD2 KIF19 LGALS3BP LLGL2 LMTK1 LRRC45 MAFG MAP2K6 MCRIP1 METRNL METTL23 MFSD11 MGAT5B MIF4GD MRPL12 MRPL38 MRPL58 MRPS7 MTNAP1 MXRA7 MYADML2 MYO15B NARF NAT9 NDUFAF8 NHERF1 NOTUM NPB NPLOC4 NPTX1 NT5C NUP85 OGFOD3 OTOP2 OTOP3 OXLD1 P4HB PCYT2 PDE6G PGS1 PPP1R27 PRCD PRKAR1A PRPSAP1 PVALEF PYCR1 QRICH2 QTGAL RAB37 RAB40B RAC3 RBFOX3 RECQL5 RFNG RHBDF2 RNF157 RNF213 RPL38 RPTOR SAP30BP SDK2 SEC14L1 SECTM1 SGSH SIRT7 SLC16A3 SLC16A5 SLC25A10 SLC25A19 SLC26A11 SLC38A10 SLC38A12 SLC39A11 SMIM5 SOCS3 SOX9 SPHK1 SRP68 SRSF2 SSTR2 ST6GALNAC1 ST6GALNAC2 SUMO2 SYNGR2 TBC1D16 TBCD TEN1 TEPSIN TEX19 TIMP2 TK1 TMC6 TMC8 TMEM235 TMEM94 TNRC6C TRIM47 TRIM65 TSEN54 TSPAN10 TTYH2 UBALD2 UBE2O UNC13D UNK USH1G USP36 UTS2R VCF1 WBP2 WDR45B WIPI1 ZACN ZNF750
Column: mmc6.xlsx-PDX_GISTIC2_invasive_del-17q25_3
Caption: PTK6 and NSD3 as concordant hits. See also Figure S4 and Tables S4 and **S5**  Table S5. Raw data of differently expressed genes, GSEA analyses and DIDS scores, related to Figure 4

Genes (27): ADPRM ARHGAP44 CDRT15 COX10 DHRS7C DNAH9 ELAC2 GAS7 GLP2R GSG1L2 HS3ST3A1 HS3ST3B1 MAP2K4 MYH1 MYH13 MYH2 MYH3 MYH4 MYH8 MYOCD PIRT RCVRN SCO1 SHISA6 TMEM220 TMEM238L ZNF18
Column: mmc6.xlsx-PDX_GISTIC2_invasive_del-17p12
Caption: PTK6 and NSD3 as concordant hits. See also Figure S4 and Tables S4 and **S5**  Table S5. Raw data of differently expressed genes, GSEA analyses and DIDS scores, related to Figure 4

Genes (586): ABLIM3 ACOT12 ACSL6 ACTBL2 ADAM19 ADAMTS19 ADAMTS6 ADGRV1 ADRA1B ADRB2 AFAP1L1 AFF4 AGGF1 AK6 ALDH7A1 ANKDD1B ANKHD1 ANKHD1-EIF4EBP3 ANKRA2 ANKRD31 ANKRD34B ANKRD55 ANXA6 AP3B1 AP3S1 APBB3 APC ARAP3 ARB2A ARHGAP26 ARHGEF28 ARHGEF37 ARL14EPL ARL15 ARRDC3 ARSB ARSI ARSK ATG10 ATG12 ATOX1 ATP10B BDP1 BHMT BHMT2 BRD8 BTF3 C1QTNF2 C5orf15 C5orf24 C5orf46 C5orf52 C5orf63 CAMK2A CAMK4 CAMLG CARTPT CAST CATSPER3 CCDC112 CCDC125 CCDC192 CCDC69 CCNB1 CCNG1 CCNH CCNI2 CCNJL CCNO CD14 CD180 CD74 CDC20B CDC23 CDC25C CDC42SE2 CDK7 CDKL3 CDO1 CDX1 CENPH CENPK CEP120 CERT1 CETN3 CHD1 CHSY3 CKMT2 CLINT1 CMYA5 CNOT8 COMMD10 COX7C CRHBP CSF1R CSF2 CSNK1A1 CSNK1G3 CTNNA1 CTXN3 CWC27 CXCL14 CXXC5 CYFIP2 CYSTM1 DCANP1 DCP2 DCTN4 DDX4 DDX46 DELE1 DEPDC1B DHFR DHX29 DIAPH1 DIMT1 DMGDH DMXL1 DNAJC18 DND1 DPYSL3 DTWD2 EBF1 ECSCR EDIL3 EFNA5 EGR1 EIF4EBP3 ELL2 ELOVL7 EMB ENC1 EPB41L4A ERAP1 ERAP2 ERBIN ERCC8 ESM1 ETF1 F2R F2RL1 F2RL2 FABP6 FAM114A2 FAM13B FAM151B FAM169A FAM170A FAM174A FAM53C FAM81B FAT2 FAXDC2 FBLL1 FBN2 FBXL17 FBXO38 FCHO2 FCHSD1 FEM1C FER FGF1 FGF10 FNDC9 FNIP1 FOXD1 FST FSTL4 FTMT G3BP1 GABRA1 GABRA6 GABRB2 GABRG2 GALNT10 GAPT GARIN3 GCNT4 GDF9 GEMIN5 GFM2 GFRA3 GIN1 GLRA1 GLRX GM2A GNPDA1 GPBP1 GPR150 GPR151 GPX3 GPX8 GRAMD2B GRIA1 GRPEL2 GRXCR2 GTF2H2 GTF2H2C GTF2H2C_2 GZMA GZMK HAND1 HAPLN1 HARS1 HARS2 HAVCR1 HAVCR2 HBEGF HCN1 HDAC3 HEXB HINT1 HMGCR HMGXB3 HMHB1 HMMR HNRNPA0 HOMER1 HSD17B4 HSPA4 HSPA9 HSPB3 HTR1A HTR4 IGIP IK IL12B IL13 IL17B IL3 IL31RA IL4 IL5 IL6ST IL9 IPO11 IQGAP2 IRF1 IRGM ISL1 ISOC1 ITGA1 ITGA2 ITK JADE2 JAKMIP2 JMY KCNN2 KCTD16 KDM3B KGD4 KIAA0825 KIF20A KIF2A KIF3A KIF4B KLHL3 LARP1 LARS1 LEAP2 LECT2 LHFPL2 LIX1 LMNB1 LNPEP LOX LRRC70 LRRTM2 LSM11 LVRN LYRM7 LYSMD3 MACIR MACROH2A1 MAN2A1 MAP1B MAP3K1 MARVELD2 MAST4 MAT2B MATR3 MBLAC2 MCC MCCC2 MCIDAS MCTP1 MED7 MEF2C MEGF10 MEIKIN MFAP3 MIER3 MINAR2 MOCS2 MRPL22 MRPS27 MRPS30 MSH3 MTREX MTX3 MYOT MYOZ3 MZB1 NAIP NDFIP1 NDST1 NDUFA2 NDUFAF2 NDUFS4 NEUROG1 NIPAL4 NLN NME5 NMUR2 NR2F1 NR3C1 NREP NRG2 NSA2 NUDCD2 NUDT12 OCLN OTP P4HA2 PAIP2 PAM PANK3 PARP8 PCBD2 PCDH1 PCDH12 PCDHA1 PCDHA10 PCDHA11 PCDHA12 PCDHA13 PCDHA2 PCDHA3 PCDHA4 PCDHA5 PCDHA6 PCDHA7 PCDHA8 PCDHA9 PCDHAC1 PCDHAC2 PCDHB1 PCDHB10 PCDHB11 PCDHB12 PCDHB13 PCDHB14 PCDHB15 PCDHB16 PCDHB2 PCDHB3 PCDHB4 PCDHB5 PCDHB6 PCDHB7 PCDHB8 PCDHB9 PCDHGA1 PCDHGA10 PCDHGA11 PCDHGA12 PCDHGA2 PCDHGA3 PCDHGA4 PCDHGA5 PCDHGA6 PCDHGA7 PCDHGA8 PCDHGA9 PCDHGB1 PCDHGB2 PCDHGB3 PCDHGB4 PCDHGB5 PCDHGB6 PCDHGB7 PCDHGC3 PCDHGC4 PCDHGC5 PCSK1 PCYOX1L PDE4D PDE6A PDE8B PDGFRB PDLIM4 PELO PFDN1 PGGT1B PHAX PIK3R1 PITX1 PJA2 PKD2L2 PLAC8L1 PLK2 PLPP1 POC5 POLK POLR3G POU4F3 POU5F2 PPARGC1B PPIC PPIP5K2 PPP1R2B PPP2CA PPP2R2B PPWD1 PRDM6 PRELID2 PROB1 PRR16 PRRC1 PSD2 PTCD2 PTTG1 PURA PWWP2A RAB3C RAD17 RAD50 RAPGEF6 RARS1 RASA1 RASGRF2 RBM22 RBM27 REEP2 REEP5 RELL2 RFESD RGMB RGS7BP RHOBTB3 RIOK2 RNF14 RNF145 RNF180 RPS14 RPS23 S100Z SAP30L SAR1B SCAMP1 SCGB3A2 SEC24A SEMA6A SERF1A SERF1B SERINC5 SETD9 SGCD SGTB SH3RF2 SH3TC2 SHISAL2B SHROOM1 SIL1 SKIC3 SKP1 SLC12A2 SLC22A4 SLC22A5 SLC23A1 SLC25A2 SLC25A46 SLC25A48 SLC26A2 SLC27A6 SLC30A5 SLC35A4 SLC36A1 SLC36A2 SLC36A3 SLC38A9 SLC4A9 SLC6A7 SLCO4C1 SLCO6A1 SLF1 SLIT3 SLU7 SMAD5 SMIM15 SMIM3 SMN1 SMN2 SNCAIP SNX18 SNX2 SNX24 SOWAHA SOX30 SPARC SPATA24 SPATA9 SPINK1 SPINK13 SPINK14 SPINK5 SPINK6 SPINK7 SPINK9 SPMIP10 SPOCK1 SPRY4 SPZ1 SRA1 SREK1 SREK1IP1 SRFBP1 SRP19 SSBP2 ST8SIA4 STARD4 STING1 STK32A SV2C SYNPO TAF7 TAF9 TBCA TCERG1 TCF7 TCOF1 TENM2 TENT2 TGFBI THBS4 THG1L TICAM2 TIFAB TIGD6 TIMD4 TMCO6 TMED7 TMED7-TICAM2 TMEM161B TMEM167A TMEM171 TMEM174 TMEM232 TNFAIP8 TNIP1 TNPO1 TRAPPC13 TRIM23 TRIM36 TRPC7 TSLP TSSK1B TTC1 TXNDC15 UBE2B UBE2D2 UBLCP1 UQCRQ UTP15 VCAN VDAC1 WDR36 WDR41 WDR55 WNT8A WWC1 XRCC4 XTBD1 YIPF5 YTHDC2 ZBED3 ZBED8 ZCCHC10 ZCCHC9 ZFYVE16 ZMAT2 ZNF300 ZNF366 ZNF474 ZNF608 ZSWIM6
Column: mmc6.xlsx-PDX_GISTIC2_invasive_del-5q12_1
Caption: PTK6 and NSD3 as concordant hits. See also Figure S4 and Tables S4 and **S5**  Table S5. Raw data of differently expressed genes, GSEA analyses and DIDS scores, related to Figure 4

Paper: PMC10171335 (part 1 of 3)
